Paper: PMC9553843
Source: Rummagene, which extracts columns of genes from supplementary tables. Genes are given as human symbols even where the study used another organism, and not in the table's order.

Column: Data_Sheet_1.docx-0-Symbol
Caption: identified 144 and 122 up- and down-leading-edge genes in cALD and AD via GSEA (**Supplementary Table 1**)  Click here for additional data file
Genes (266): ABCA1, ABHD4, ABT1, ACTR1B, ADGRG1, AEBP1, AGPAT4, AHNAK, ALDH2, ANAPC15, ANXA1, ANXA2, ANXA5, APEH, APEX1, ARF5, ARFGAP2, ARPC1B, ASH2L, ASL, ATP1B2, ATP6V0E1, ATP7B, AXL, B2M, BACH1, BAG3, BEX3, BMPR1A, BST2, BTG1, C14orf132, C1S, CASP7, CBLN1, CCDC85B, CCN1, CD44, CD99, CDC42EP4, CDHR1, CEBPB, CEP72, CES2, CFAP68, CHMP6, CHPT1, CHST3, CHSY1, CLASP2, CLIC1, COMMD4, COQ6, CREBBP, CSNK1A1, CTNNBIP1, CUL4A, DAAM1, DCAF11, DCTN1, DCTN2, DCTPP1, DEPDC5, DHCR24, DNAJB6, DNPH1, DOP1A, DSE, DTNA, DYNC1I2, EFNA1, EIF3K, EIF4EBP1, EIPR1, EMP1, EMP3, EPB41L3, EPHX1, ERBIN, EZR, F3, FAAH, FBXO2, FECH, FERMT2, FGF2, FLCN, FRAS1, FXR2, FYN, GAMT, GATAD2A, GEM, GJA1, GLT8D2, GMNN, GNAI1, GNAI3, GPATCH2, GSS, GUCA1A, HIF1A, HLA-F, HMBOX1, HMGCR, HMGCS1, HPF1, HSPB8, IFITM1, IFITM2, IFITM3, IFT27, IGFBP7, INPP5J, IRF9, IRS2, ISG20, IVD, KIF22, KLF6, KLHL21, KLHL7, LAMC1, LANCL1, LAPTM4A, LETMD1, LRRC49, MAFB, MAFF, MAGEH1, MAP3K5, MARK3, MATN2, MCL1, MECR, MFN2, MGA, MIS18A, MKNK2, MPP2, MRPL4, MTHFD2, MYL5, NABP2, NDUFB2, NDUFB8, NFE2L2, NFKBIA, NIPSNAP1, NLGN3, NOTCH2, NUDT2, OGFRL1, PABPC3, PALLD, PARP2, PARP4, PCYT2, PDE2A, PDGFC, PDLIM1, PEX1, PEX7, PGRMC1, PIM1, PITPNC1, PLAAT4, PLBD1, PLIN2, PLP2, PLSCR1, PNKP, POLB, POLR2A, POLR2G, POMGNT1, PPOX, PPP2R1A, PRDX6, PRKAG1, PSMB8, PSMB9, PSPH, PTPRE, PTTG1IP, RAB13, RAB31, RAB33A, RABGGTA, RBM3, RBX1, RHOQ, RIPK2, RNF114, ROGDI, ROM1, RTCA, RTN3, S100A10, S100A6, S1PR1, SC5D, SDC2, SEC14L1, SEC61A2, SGK1, SIRT5, SKIC8, SLC1A3, SLC25A11, SLC25A15, SLC38A2, SLC39A1, SLC5A3, SLC7A11, SLCO4A1, SMIM8, SMUG1, SNX4, SORBS1, SOX9, SP110, SPAG7, SQLE, SQSTM1, ST3GAL5, STK16, STMN1, STOM, STX12, SWAP70, TAGLN2, TARBP1, TEDC2, TGIF1, TGM2, TIMP1, TM4SF1, TM7SF2, TMEM62, TNFRSF1A, TNFRSF1B, TOB2, TPD52L1, TRAM2, TRAPPC2L, TRIM8, TRMT61B, TRPC1, TUBB6, UBR5, UNG, USP5, UVRAG, VAT1, VBP1, VIM, VPS39, WASF1, WBP1L, WDR13, XBP1, YBX3, ZC4H2, ZFP36, ZNF174

Column: Data_Sheet_1.docx-1-Symbol
Caption: identified 144 and 122 up- and down-leading-edge genes in cALD and AD via GSEA (**Supplementary Table 1**)  Click here for additional data file
Genes (33): ABCB6, ABCD1, ABCD2, ABCD3, ABCD4, ACOX1, BCAP31, EHHADH, ELOVL1, GATAD1, HMGB1, HSD17B4, MOG, PEX1, PEX10, PEX11B, PEX12, PEX13, PEX14, PEX16, PEX19, PEX2, PEX26, PEX3, PEX5, PEX6, PEX7, PLCH2, PPARA, SCP2, SLC25A17, SLC27A2, SOAT1

Column: Data_Sheet_1.docx-2-Symbol
Caption: identified 144 and 122 up- and down-leading-edge genes in cALD and AD via GSEA (**Supplementary Table 1**)  Click here for additional data file
Genes (40): ABCA1, ALDH2, ANXA5, APOE, B2M, CASP7, CCL2, CD44, DAAM1, DSE, ENAH, EZR, FERMT2, FGF2, FOXM1, FYN, FZD7, G3BP1, GJA1, GLUL, GMNN, GNA12, GNG5, HLA-F, IRF9, NFE2L2, NOTCH2, PABPC1, PRDX6, PSMB8, PSMB9, S1PR1, SDC1, SDC2, SDC4, STAT3, TNPO1, UBE2L6, XPO1, YAP1
